Gene lists read by software from the paper's tables and supplementary files (Rummagene). Names were converted to human gene symbols, whatever the organism studied; row order is not kept.

Genes (15): FBXO7, PTK2B, CR1, HNRNPA2B1, LRRK2, SNCA, ATP1A3, TOR1A, VAPB, PICALM, VPS13C, EIF4G1, TBP, CELF1, GIGYF2
Column: 40478_2022_1483_MOESM1_ESM.docx-2-Gene; 40478_2022_Article_1483.nxml--Gene
Caption: We analyzed DNAs of 48 Italian patients diagnosed with definite sporadic CJD MM**1**  Additional file1. Table S1: Clinical information on the dataset used in the genomic layer. For each sample, are reported subtype, disease duration expressed in months, age of onset of the disease (years), markers of co-pathology and biological sex. Males and females were equally distributed in the cohort and in the two subgroups, the average age of onset in the MM1 group was 65.8 years (σ = 7.6 years) and in the VV2 was 65.7 (σ = 8.5 years). Disease duration in the MM1 group was 3.1 (σ = 1.8 months) and in the VV2 6.8 months (σ = 2.4 months). Table S2: most relevant results of the functional analysis performed on the 36 genes harboring at least one variant with a significantly different allele frequency in the sCJD cohort compared to the healthy European population. Legend: GO:BP= Gene Ontology Biological Processes, GO:CC = Gene Ontology Cellular Component, WP = Wiki Pathway database. Table S3: Sites in which RNA editing events were observed in this study. “Chromosome” and “Position” define the genomic locus in which the editing event was observed, “Consequence” the predicted functional change. Table S4: Top results of functional enrichment analysis of genes involved in RNA editing modifications in the full cohort. Table S5: Top biological processes over expressed according to over-representation analysis of differentially expressed genes in the MM1 compared to VV2 samples. Table S6: Top fifteen most statistically significant differentially overexpressed genes in the VV2 subtype compared to MM1, according to RNA sequencing data. Table S7: Top fifteen most statistically significant differentially overexpressed genes in the MM1 subtype compared to VV2, according to RNA sequencing data. Table S8: Genes analyzed in the target sequencing analysis with the Neurodegeneration panel (Illumina). Table S9: Enrichment scores of cell-type enrichment analysis derived from bulk RNA seq. Here are reported enrichment scores for Astrocytes, Endothelial cells, Macrophages, Macrophages M1, Macrophages M2 and Neurons for each sample and the average value per disease subtype

Genes (15): SLC25A14, RTN4, UBE2N, PIK3R1, EIF4A2, CHN1, SLC39A10, GNE, SGTB, LIPH, TUBA1B, HSPH1, HMGCR, OR2M2, UBFD1
Column: 40478_2022_1483_MOESM1_ESM.docx-5-Gene_name

Genes (16): CC2D2B, ABCA4, TTC23, MRC2, POU2AF3, CDC14A, C9orf43, SLC38A10, PHYHD1, ALPL, ARMH1, CDK5RAP3, PRODH, ARGLU1, NUTM2B, PAPLN
Column: 40478_2022_1483_MOESM1_ESM.docx-6-Gene_Name

Genes (118): PLCG2, TBP, TREM2, ZCWPW1, APTX, CD33, TP53INP1, HNRNPA2B1, CFAP410, RIN3, APOE, SGTA, CASS4, TOR1A, CHCHD10, APP, GBA1, PTK2B, CTSC, RAB39B, ELAVL1, SOD1, ATP1A3, BIN1, EPHA1, PRNP, CR1, OPTN, AKT1, FERMT2, CSF1R, UNC13A, SARM1, SYNJ1, PRRT2, MAPT, HNRNPA1, TMEM106B, FBXO7, ITM2B, EIF4G1, ATM, PICALM, LMNB1, ABI3, RAB38, ADAM10, VPS13C, PANK2, NME8, VPS35, TARDBP, POLG, PRKN, EPHA4, VCP, CLU, PSEN2, ATP13A2, SLC24A4, ATP6AP2, CD2AP, ANG, CHCHD2, PINK1, SCARB2, RAB29, MEF2C, UBQLN2, SORL1, TOMM40, NEK1, TYROBP, MS4A4A, GAK, INPP5D, ANO3, HTRA2, GIGYF2, NOTCH3, ADORA1, EP300, SPAST, FUS, DNMT1, PSEN1, FIG4, DCTN1, ABCA7, TUBA4A, CLCN6, MARK2, CHMP2B, ALS2, PLA2G6, MARK4, NEFH, TMEM230, SNCA, NECTIN2, VAPB, TBK1, TAF1, CELF1, DNAJC6, MS4A6E, PARK7, SETX, SQSTM1, GCH1, TH, TRIP4, PFN1, LRRK2, BTNL2, PRKRA, GRN, THAP1
Column: 40478_2022_1483_MOESM1_ESM.docx-7-Gene_Name

Paper: PMC9749175
